Paper: PMC10302540 (part 2 of 19)
Gene lists read by software from the paper's tables and supplementary files (Rummagene). Names were converted to human gene symbols, whatever the organism studied; row order is not kept.

Column: mmc12.xlsx-G7_Positive-Names_of_the_transcripts_with_Gi7_0_02
Caption: Table S12
Genes (279): ACKR1, ACTC1, ADAMTS16, ADAMTS2, ADAMTSL1, ADH1B, ADRA2A, ADTRP, AGT, AGTR1, ALDH1L1, AMPH, ANKRD35, AOC3, AOX1, APLNR, APOD, APOLD1, ARC, ARMCX3, ASPN, ATP1A2, ATP1B2, AVPR2, B4GALNT1, BGN, BMPR1B, BNC1, BRINP3, C1QL1, C1QTNF2, C1QTNF7, C7, CA4, CA7, CALCA, CALCB, CASQ2, CBLN4, CCDC3, CCKBR, CCL14, CCL21, CCN4, CCN5, CD164L2, CD207, CD248, CD300LG, CGREF1, CHRDL1, CHRNA4, CITED1, CLDN2, CLEC3B, CLMP, CLSTN2, CNN1, CNTN1, COL10A1, COL11A1, COL12A1, COL3A1, COL5A3, COL6A3, COLEC12, COMP, COX4I2, CPA3, CPED1, CPXM2, CRABP1, CSDC2, CSF3, CTSG, CXCL12, CYP11A1, CYP17A1, CYP1B1, CYP4F11, DCHS2, DCN, DCSTAMP, DDR2, DES, DIO3, DIPK1C, DNASE1L3, DPT, EBF1, EBF2, EBF3, ECM2, EGR3, ELN, ELOVL2, EMILIN1, EMILIN3, ENPEP, ENTPD2, ENTREP2, EPHA3, ESPN, EYA4, F10, F2RL3, FABP4, FAM162B, FAM180A, FAM180B, FAM43B, FAP, FBLN1, FBLN2, FBXO17, FCER1A, FCN3, FGF14, FIBCD1, FIBIN, FLNC, FMO1, FMO2, FOXF2, FST, FXYD1, G0S2, GALNT15, GDF10, GFPT2, GFRA1, GJC1, GLDN, GLP1R, GNAO1, GRP, GSTM5, HAND2, HIGD1B, HPCAL4, HRC, HSPB6, HTRA1, IGF2, IL6, INMT, IRX2, ISLR2, ITGA11, ITGBL1, KANK4, KCNA5, KCNE4, KCNK15, KIAA0408, KIAA1755, KLK5, KLK7, KRT83, LAMA2, LAMP5, LCN6, LGI4, LRRC15, LRRN4CL, LUM, MAOB, MASP1, MATN3, MEOX2, MFAP4, MFAP5, MGP, MRGPRF, MS4A2, MYH11, MYOC, NDNF, NES, NGFR, NKD2, NNMT, NT5C1A, NUDT10, NUDT11, OGN, OIT3, OLFML1, OMD, OSR2, PALM3, PCDH19, PCOLCE, PCOLCE2, PDE2A, PDGFRB, PDZRN4, PGM5, PI16, PID1, PLA2G12B, PLAC9, PLN, PLXNA4, PNPLA5, PODN, POSTN, PPP1R3C, PRELP, PRRX1, PRSS1, PRSS3, PSG8, PTGDS, PTGER3, PTGIS, PTPN5, RAMP1, RARRES2, RBM24, RCOR2, RELN, RERGL, RSPO1, RTL4, RTN4RL1, SCARA5, SCN3A, SCN4B, SCRG1, SELE, SERPINA3, SERPINA5, SERPINF1, SFRP1, SFRP2, SFRP4, SGCA, SHISA9, SLC14A1, SLC17A7, SLC1A7, SLC30A3, SLC35F1, SLCO1C1, SNCAIP, SOWAHA, SP7, SPARCL1, SSC5D, SSUH2, SV2B, SVEP1, SYT12, SYT13, TAGLN, TBX1, TBX18, TBX5, THBS2, THBS4, THSD7B, TIMP3, TIMP4, TIPE3, TMEM119, TMEM132C, TMEM200A, TMEM200B, TNN, TNXB, TPSAB1, TPSB2, TRPC5, TWIST1, VIT, WNT2, XG, XPNPEP2

Column: mmc12.xlsx-G8_Negative-Names_of_the_transcripts_with_Gi8_-0_02
Caption: Table S12
Genes (248): ABCA10, ABCA6, ABCA9, ABI3BP, ACTC1, ADAM11, ADAM12, ADAMTS16, ADAMTS6, ADAMTSL4, ADGRB3, AGAP4, AGAP6, AMY2B, ANKRD36B, APCDD1L, AQP4, ARHGAP33, ASIC3, ASPN, BBOX1, BICC1, BIRC7, BMPR1B, C1QTNF3, C1orf21, C21orf58, C2CD4A, C2CD4B, CACNA1G, CBLN4, CCDC14, CCDC144A, CCDC150, CCDC39, CCDC7, CCDC78, CCDC9B, CCL17, CCN4, CCN5, CCNL2, CD177, CD1A, CD1C, CD1E, CD207, CDH20, CELF6, CHAD, CHGB, CHI3L1, CHL1, CIART, CITED1, CLEC4F, CNTFR, CNTN1, COL10A1, COL11A1, COL12A1, COL1A1, COL1A2, COL22A1, COL24A1, COL3A1, COL4A3, COL5A1, COL5A2, COL6A3, COLEC12, CORO6, CRABP2, CREB3L1, CSAD, CSMD1, CST1, CXCL17, CYP26A1, CYP2D7, CYP4B1, CYP4Z1, DCHS2, DCN, DCST2, DIPK1C, DNAH11, DNM1, DOK5, DRP2, ECM1, ELANE, EME2, EMX2, ENPP1, EPOR, FAM153A, FAM178B, FAM180A, FAP, FBLN1, FCER1A, FIBIN, FRMD5, FUT9, GABBR1, GAS1, GFPT2, GLRB, GOLGA8A, GOLGA8B, GPR61, GPT, GREM1, GREM2, GRP, HAS1, HHATL, HMCN1, HMGA2, HOXD10, HOXD9, HSF4, IGFN1, IL20RA, IL22RA2, INHA, ITGA11, ITIH4, KCNAB3, KCND2, LAMA2, LENG8, LGR5, LRRC15, LRRN4CL, LUM, MAT1A, MATCAP1, MATN3, MCOLN3, MEGF10, MESP1, MESP2, MFAP4, MFAP5, MMP11, MROH7, MSH5, MUC21, MYBPH, MYBPHL, MYO15B, NEGR1, NFATC4, NKD2, NKX3-2, NOVA1, OGN, OMD, OR4D10, OSR2, PABPC1L, PAQR6, PCP2, PDZK1IP1, PEBP4, PGBD5, PI15, PIANP, PILRB, PKD1L2, PLA2G2A, PLEKHG4, PLP1, PLPP4, PODN, PODNL1, POSTN, PPEF1, PPFIA4, PPP1R3E, PRG4, PRICKLE4, PRRT2, PRRX1, PRSS50, PRTN3, PSG1, PSG8, PTPRN, RAB26, RASL11B, RETN, RGS11, RGS17, RHBDL1, RNF207, RSRP1, S100B, SALL4, SCARA5, SCNN1D, SEC16B, SEC31B, SERPINA3, SEZ6L, SFRP2, SFRP4, SGIP1, SGK2, SLC25A27, SLC26A5, SLC28A3, SLC9A3, SLCO4C1, SPON1, SPSB4, SRPX2, STEAP1, STPG3, STRC, SYT1, TAS2R5, TBX18, TENM1, TGFB3, THBS2, THBS4, TNFAIP6, TNFRSF19, TWIST1, UNC5CL, VAMP1, VCAN, VSNL1, VXN, WDR17, WDR97, WNT2, WSB1, WT1, XG, XIRP1, XPNPEP2, YJEFN3, ZFHX4, ZMAT1

Column: mmc12.xlsx-G8_Positive-Names_of_the_transcripts_with_Gi8_0_02
Caption: Table S12
Genes (178): ADAMDEC1, ADGRG2, ADTRP, AGR2, AJAP1, APOC1, APOE, AQP5, AQP6, ARHGAP36, BDKRB2, BLK, CA4, CALCB, CBLC, CCL18, CD19, CD38, CD79A, CD8B, CDH16, CDH2, CETP, CHRNB4, CLDN6, CNTN6, COL14A1, COL17A1, CP, CPAMD8, CRACR2A, CRLF1, CYP24A1, CYP26B1, CYP2W1, CYSLTR2, DGKI, DHRS9, DIO1, DNAH9, DNASE1L3, DPP10, DPYSL4, DSCAML1, ECRG4, EDARADD, EDN2, ELFN2, EMID1, EPHB6, ERICH5, ESR1, FBN2, FCRL5, FCRLA, FGFBP1, FGFR3, FLRT1, FOSL1, GABRD, GALNT14, GALNT17, GALNT18, GALNT9, GAP43, GFRA2, GJA3, GJA4, GJB4, GJB6, GLDC, GLP1R, GNAL, GPC5, GPR55, GRIK2, GRIK4, GRM4, GSDMA, GSTT1, HBEGF, HCAR1, HS3ST2, HS3ST4, HS6ST3, IGSF1, IL18R1, IL1R2, IL33R, INAVA, INMT, ITIH5, ITM2C, JCHAIN, KCNJ13, KIF5C, KLK6, LAMA1, LCN6, LCN8, LIX1, LOXL4, LRRN2, MDFI, MGAT3, MS4A1, MSLN, MUC16, MYL4, MYRF, NEDD9, NETO1, NKX2-3, NMB, NPR3, NRG1, NSG1, NYAP2, OCA2, P2RY8, PDZRN4, PGAP4, PGF, PKHD1L1, PKNOX2, PLA2G2D, PLA2G7, PLCXD2, PNPLA5, PRMT8, QRFPR, RAMP1, RBFOX1, ROR2, RPH3A, RSPO1, SAMD11, SCGB3A1, SCN3B, SCN5A, SDK1, SEL1L3, SEMA3E, SHISA6, SIGLEC6, SIGLEC8, SLAMF7, SLC30A3, SLC35F3, SNURF, SORCS2, SPMIP5, SPOCK2, SRRM4, TAGLN3, TCERG1L, TFF3, TIAM1, TIMD4, TMC3, TMEM130, TMEM132B, TMEM163, TMEM59L, TNFRSF13C, TNFRSF17, TPO, TRHR, TRIM29, TRPV6, UTS2R, VAT1L, VGF, WNT10A, WNT4, WSCD2, ZBED2, ZNF560

Column: mmc12.xlsx-G9_Negative-Names_of_the_transcripts_with_Gi9_-0_02
Caption: Table S12
Genes (301): ABCA13, ABCA8, ABCC11, ACKR1, ADAMTSL4, ADGRB3, ADH1B, ADIRF, AGR2, AGR3, ALDH1A3, ALOX15B, ANKRD22, APOBEC2, AQP4, ARHGAP36, ARL14, ART5, ARX, ATF3, ATP12A, ATP13A4, ATRNL1, B4GALNT2, BBOX1, BCHE, BMP8A, BMX, C1orf116, C7, C8A, CA12, CACNA1I, CAMP, CBLN1, CCDC80, CCL17, CCL21, CD27, CDKL2, CEACAM6, CEBPD, CGNL1, CHI3L1, CHI3L2, CHIT1, CHL1, CHRDL1, CHST7, CIMAP1C, CITED1, CLDN1, CLDN16, CLDN2, CLEC10A, CLEC4E, CNMD, CNTFR, COL14A1, COL19A1, COL23A1, COLGALT2, CP, CSF3, CTNNA2, CTSE, CXCL2, CXCL8, CYP24A1, CYS1, DAPL1, DCN, DES, DGKG, DIO1, DIRAS3, DNAH11, DPP10, DPP4, DPT, DPYSL3, DTNA, DUSP5, ECM1, EDN3, ELAPOR1, ENPP1, ENPP3, ERBB4, ETNPPL, F3, F5, FAM107A, FAM180B, FAM20A, FLRT3, FMO5, FNDC1, FNDC4, FOSB, FOXA2, FOXQ1, FREM2, FRMD3, FXYD3, FZD1, GABRB3, GADD45B, GAS7, GCNT3, GLT1D1, GOLGA7B, GOLT1A, GPM6A, GPR141, GPR158, GPR183, GREM2, GRIA3, GRIN2C, GSTM5, GULP1, HAS2, HDAC9, HGD, HHATL, HMGA2, HOPX, HP, HPN, HS6ST2, HSD17B6, IGDCC4, IGF2BP2, IGFBP6, IGSF1, IL33R, IL6, IRF4, IRS4, ISM1, IVL, KCNAB1, KCNK16, KCNK17, KCNQ5, KCTD8, KIAA0408, KLHDC8A, KLHL30, KRT27, KRT78, LGI3, LHFPL1, LIPH, LMO3, LONRF3, LRP2, LRRK2, MACROD2, MALL, MAMDC2, MAOB, MFAP5, MFSD2A, MMP16, MSMP, MT1E, MT1F, MT1G, MT1H, MT1M, MTUS2, MUC15, MUC21, MYBPH, MYBPHL, NAPSA, NCMAP, NECTIN3, NFKBIZ, NME8, NOL4, NOVA1, NTM, NTRK3, NWD1, ODAD2, OGN, OLAH, OMD, OTOS, PAX9, PBX3, PCSK2, PDE8B, PDZK1IP1, PEBP4, PENK, PHEX, PI16, PIWIL1, PKHD1L1, PLA2G4F, PLAU, PLCE1, PLP1, PON3, POPDC3, POU2F3, PRMT8, PROK1, PRR15, PRR32, PRSS12, PRSS23, PSG1, PTGS2, PTPRD, RELN, RHEX, RND2, RRAD, RTL4, RXRG, S100A9, SCARA5, SCEL, SCG3, SELE, SERPINE2, SFRP2, SFTA2, SFTPA1, SFTPA2, SFTPB, SGIP1, SHC3, SHISA2, SHISA3, SLC14A1, SLC14A2, SLC16A12, SLC1A1, SLC26A4, SLC26A5, SLC26A7, SLC26A9, SLC27A6, SLC30A2, SLC30A8, SLC34A2, SLC4A5, SLC5A5, SLC5A8, SLCO4A1, SLIT1, SLITRK6, SLPI, SMOC1, SORCS1, SPINK13, SPMIP8, SRL, STK32A, STX11, STXBP6, SULF1, SUSD2, TAFA2, TBX22, TCEAL2, TCERG1L, TCIM, TENM1, TESC, TFF3, THRSP, TM4SF4, TMEM100, TMEM108, TMEM132D, TMEM154, TMEM215, TMEM71, TNFRSF11B, TNNC1, TPO, TREH, TREM1, TRIM36, TRIM55, UNC5D, VAV3, VIT, VSTM4, WNT7B, WSCD2, XKRX, ZCCHC12, ZPLD1

Column: mmc12.xlsx-G9_Positive-Names_of_the_transcripts_with_Gi9_0_02
Caption: Table S12
Genes (162): ACAN, ADAM12, ADAMTS2, ADAMTS7, ADD2, ADGRB1, ADGRG2, ADRA2C, ADTRP, AFF3, AGBL2, ANGPT2, ANLN, APLN, ASPM, AURKB, BIRC5, C1QL1, C1QL4, CACNA1E, CACNA1G, CALCB, CARD14, CBX2, CCDC78, CCNA2, CDC25C, CDCA3, CDKN3, CENPA, CENPE, CENPF, CEP55, CKAP2L, CLEC18B, CNDP1, CNTNAP2, COL5A1, COL9A3, CPT1C, CRB2, CTHRC1, CYP11A1, DCSTAMP, DDIT4L, DEPDC1, DEPDC1B, DLGAP5, DPYSL4, E2F7, E2F8, EDAR, EFNB3, ELFN2, ENOX1, ENPP2, EPPK1, ESCO2, ESM1, ESPL1, EZH2, F7, FGF9, FIGNL2, FOXM1, GABRD, GCGR, GLP1R, GRM4, GSTT1, GTSE1, HJURP, HMMR, HOXA10, HOXA11, HS3ST6, HSD11B2, IGFN1, IQGAP3, KANK4, KCNG1, KCNN1, KIF14, KIF18B, KIF20A, KIF23, KIF4A, KIF5C, KIFC1, KLK11, KLK5, KLK6, KLK7, LCN6, LGI2, LINGO1, LOXL2, LY6H, LYPD1, MELK, MEX3A, MKI67, MND1, MYBL2, MYRF, NCAPG, NCAPH, NDC80, NEIL3, NEK2, NPW, NRK, NRXN3, NUF2, NUSAP1, NXPH4, PALM3, PBK, PIMREG, PKMYT1, PLCH2, PLK1, PNMA3, PNPLA5, POLQ, POSTN, PRND, PRRT1, PTPRT, PXDNL, PYCR1, RBFOX1, RCOR2, RNF183, RRM2, RSPO1, SACK1D, SCNN1G, SEMA6B, SGO1, SIGLEC6, SKA1, SKA3, SLC30A3, SLC35F1, SLC4A8, SOX11, SPC25, STAG3, SULT4A1, TAGLN3, TNFRSF4, TNNT1, TOP2A, TPX2, TRIM29, TROAP, TRPV6, TTK, TUBB2B, UBE2C, VWA5B1

Column: mmc13.xlsx-G1_Negative-Names_of_the_transcripts_with_Gi1_-0_01
Caption: Table S13
Genes (860): ABCA12, ABCA7, ABHD11, ABRACL, ACBD7, ACTL8, ACY3, ADAMDEC1, ADAP1, ADGRF1, ADM2, AGMAT, AGR2, AIFM3, AKR1B10, AKR1B15, ALDH3B2, ALPG, ALPP, AMBP, AMH, AMN, ANKRD22, ANLN, ANO9, ANPEP, AP1M2, AP1S3, AP2S1, APOBEC3B, APOC1, APOC2, AQP5, ARHGAP11A, ARHGAP8, ARHGDIG, ARHGEF16, ARHGEF39, ARTN, ASCL2, ASF1B, ASPM, ASPNAT, ATP10B, ATP2C2, ATP5MF, ATP6V1B1, AUNIP, AURKA, AURKAIP1, AURKB, B3GNT3, B3GNT4, BAIAP2L1, BARX1, BCL2L12, BCL2L14, BDH1, BICDL1, BICDL2, BIK, BIRC5, BLM, BOLA2, BRI3BP, BSPRY, BST2, BUB1, BUB1B, C11orf52, C12orf56, C19orf33, C1QL4, C1QTNF12, C1orf116, C1orf210, C2CD4A, C2orf72, C6orf132, C6orf52, CA2, CA9, CALML5, CAMK2N2, CAMP, CAMSAP3, CAPG, CAPN13, CAPN9, CAPS, CBLC, CBX2, CCDC134, CCDC150, CCDC167, CCL18, CCL20, CCNA2, CCNB1, CCNB2, CCNE1, CCNF, CCNO, CD164L2, CD24, CDC20, CDC25A, CDC25C, CDC42BPG, CDC45, CDC6, CDCA2, CDCA3, CDCA5, CDCA8, CDCP1, CDH1, CDH15, CDK1, CDKN2A, CDKN3, CDT1, CEACAM5, CEACAM6, CENPA, CENPE, CENPF, CENPI, CENPK, CENPM, CENPN, CENPO, CENPU, CENPW, CEP55, CGN, CHAC1, CHAF1A, CHCHD10, CHGA, CHI3L1, CHMP4C, CHRNA1, CHST6, CHTF18, CILP2, CIT, CITED4, CKAP2L, CKMT1A, CKMT1B, CKS1B, CKS2, CLDN3, CLDN4, CLDN6, CLDN7, CLDN9, CLPSL1, CLSPN, CNFN, CNKSR1, COL26A1, COMTD1, COXFA4L3, CP, CPA4, CPLX2, CRABP1, CRACR2B, CRB3, CRIP1, CRYBG2, CSPG5, CST6, CSTB, CTSV, CXCL17, CYBA, CYP2D6, CYP4F11, CYSRT1, DBNDD1, DCXR, DDX39A, DEFB1, DEPDC1, DEPDC1B, DHCR24, DHDH, DHRS13, DHRS2, DIAPH3, DLGAP5, DLX3, DLX4, DMBX1, DMRT1, DMRTA2, DNA2, DNAAF3, DNMT3B, DPP3, DQX1, DSC2, DSP, DTL, DTNB, DTYMK, DUS1L, DUSP9, DYNC2I2, E2F1, E2F2, E2F7, E2F8, EBP, ECE2, ECT2, EDN2, EIF4EBP1, ELF3, ELF5, ELMO3, EMC9, EME1, ENDOG, ENO1, ENTPD8, EPB41L4B, EPCAM, EPHA1, EPN3, EPOP, EPS8L1, EPS8L2, ERBB3, ERCC6L, ERN2, ESCO2, ESM1, ESPL1, ESPN, ESRP1, ETV4, ETV7, EVPL, EXO1, EXOSC4, EZH2, EZR, F12, F2RL1, FA2H, FAAH, FAAH2, FABP6, FAM110A, FAM111B, FAM181A, FAM3B, FANCA, FANCD2, FANCI, FAT2, FBXL6, FBXO16, FBXO2, FCHO1, FEN1, FGF18, FGFBP1, FGFR4, FIBCD1, FOLR1, FOXA1, FOXG1, FOXH1, FOXJ1, FOXM1, FSTL4, FTH1, FUOM, FUT2, FUT3, FXYD3, FXYD4, GAL, GALE, GALNT14, GALNT6, GALR2, GAPDH, GARIN5A, GCAT, GCHFR, GDA, GDF15, GFUS, GGH, GGT1, GGT6, GGTLC1, GGTLC2, GINS1, GINS2, GINS4, GIPC1, GJB3, GLDC, GMDS, GOLT1A, GPR15LG, GPR35, GPR39, GPT, GPT2, GRB14, GRB7, GRHL1, GRHL2, GRHL3, GRIN1, GRIN2D, GSDMC, GTSE1, H1-2, H1-4, H1-5, H2AC14, H2AC17, H2AC18, H2AC20, H2AC8, H2AX, H2BC11, H2BC17, H2BC5, H2BC9, H3C10, H3C14, H3C2, H3C4, H3C8, H4C5, HAGHL, HAPLN1, HAPLN3, HASPIN, HAUS8, HELLS, HES2, HES6, HGD, HJURP, HK2, HK3, HKDC1, HMBS, HMGA1, HMGB3, HMMR, HOMER2, HOOK1, HOXB13, HOXB9, HROB, HSH2D, HTR3A, IDH2, IDO1, IFI27, IFI30, IFI6, IGF2BP3, IGSF9, IKBKE, IL17RE, IL1R2, IL1RN, IL4I1, ILDR1, INA, INAVA, IQGAP3, IRF7, ISG15, ISG20, ITGB6, JPT1, JSRP1, KANK4, KCNH3, KCNS1, KDF1, KIF11, KIF14, KIF15, KIF18A, KIF18B, KIF1A, KIF20A, KIF22, KIF23, KIF2C, KIF4A, KIFC1, KIFC2, KISS1, KISS1R, KLC3, KLHDC7A, KLHDC7B, KLHL35, KLRG2, KNL1, KPNA2, KREMEN2, KRT14, KRT15, KRT16, KRT17, KRT18, KRT19, KRT23, KRT5, KRT6A, KRT6B, KRT7, KRT78, KRT8, KRT80, KRT81, KRT86, KRTCAP3, LAD1, LAGE3, LAMB3, LAMP3, LAMTOR2, LARGE2, LBX2, LCN2, LEMD1, LGALS7, LGALS7B, LIPG, LLGL2, LMNB1, LMO1, LMTK3, LPAR2, LRG1, LRRC26, LRRC45, LRRC8E, LSM4, LSR, LY6D, LYPD1, LYPD6B, LYPLA2, MAB21L4, MAD2L1, MAGIX, MAL, MAL2, MAP7, MAPK13, MAPK15, MARVELD3, MAST1, MAT1A, MCM10, MCM2, MCRIP2, MELK, MESP1, MESP2, MFSD2B, MFSD6L, MIF, MIOX, MISP, MKI67, MLXIPL, MMP1, MMP12, MMP15, MMP9, MND1, MNX1, MREG, MROH6, MRPL12, MRPL14, MRPS12, MST1R, MT1F, MT1G, MT1H, MT3, MTFP1, MTFR2, MUC1, MUC16, MXD3, MYB, MYBL2, MYEOV, MYH14, MYO5B, NCAPG, NCAPH, NCCRP1, NCMAP, NDC80, NDUFS6, NDUFS8, NECTIN4, NEIL3, NEK2, NEURL3, NFE2, NICOL1, NLRP2, NME1, NMU, NOXA1, NOXO1, NQO1, NR2F6, NRTN, NUAK2, NUDT1, NUDT5, NUDT8, NUF2, NUP210, NUSAP1, NXPH4, OASL, OAZ3, OCIAD2, OIP5, ONECUT2, OPRK1, OR2B6, ORC1, ORC6, OTX1, OVOL1, OVOL2, P2RY2, PACSIN1, PADI2, PADI3, PAFAH1B3, PAK6, PAQR4, PAQR6, PAX8, PBK, PCK2, PCLAF, PCSK9, PDF, PDIA2, PDZK1IP1, PERM1, PFKFB4, PGD, PGP, PHLDA2, PI3, PIF1, PIMREG, PITX1, PITX2, PKM, PKMYT1, PKP3, PLA2G10, PLA2G3, PLA2G4F, PLEK2, PLEKHG6, PLEKHN1, PLK1, PLK4, PLPP2, PLS1, PNP, PNPLA3, POC1A, POLQ, PPIF, PPP1CA, PPP1R14B, PPP1R14C, PPP1R14D, PRAC2, PRAME, PRAP1, PRC1, PRKCZ, PRODH, PROM2, PROSER2, PRR15L, PRR19, PRR5-ARHGAP8, PRR7, PRRG2, PRSS1, PRSS22, PRSS3, PRSS8, PSAT1, PSCA, PSMB3, PSME2, PSMG3, PSRC1, PTK6, PTTG1, PYCR1, PYCR3, RAB11FIP4, RAB17, RAB25, RAB26, RAC3, RACGAP1, RAD51, RAD51AP1, RAD54L, RAP1GAP, RASAL1, RASSF7, RBBP8NL, RBM47, RCC1, RDM1, RECQL4, REEP4, RELT, RFXANK, RHBDL1, RHCG, RHOV, RHPN1, RIMKLA, RIPK4, RIPPLY3, RMI2, RNASEH2A, RNF183, RNFT2, ROMO1, RPS6KA1, RRM2, RTBDN, RTKN, RTKN2, RUFY4, RUMY2, RUMY4, S100A1, S100A11, S100A14, S100A2, S100A8, S100A9, S100P, SAA1, SAA2, SAA4, SAC3D1, SACK1A, SACK1D, SACK1F, SACK1H, SAMD10, SAPCD2, SAXO5, SBK1, SCD, SCEL, SCGB1A1, SCNN1A, SDC1, SDF2L1, SDS, SDSL, SEMA4A, SERINC2, SFN, SFTA2, SGO1, SGPP2, SH2D3A, SHCBP1, SHISA9, SIGLEC15, SIX1, SKA1, SKA3, SLAMF9, SLC11A1, SLC12A8, SLC16A10, SLC16A3, SLC19A1, SLC25A10, SLC25A39, SLC26A9, SLC27A2, SLC29A2, SLC2A6, SLC30A2, SLC33A2, SLC39A4, SLC4A11, SLC52A2, SLC7A11, SLC7A5, SLC9A2, SLPI, SMIM24, SMPDL3B, SPAG4, SPAG5, SPC24, SPC25, SPDYC, SPINT1, SPINT2, SPP1, SPTBN2, SST, ST14, STAC3, STAP2, STC2, STIL, STXBP2, STXBP6, SULT2B1, SYCE3, SYNE4, SYNGR3, SYT12, SYT5, SYT8, SYTL1, TACC3, TACSTD2, TALDO1, TBC1D7, TEDC1, TEDC2, TERT, TESMIN, TEX19, TFAP2A, TFCP2L1, TFF1, TFF3, TGM3, TGM7, TICRR, TJP3, TK1, TLCD1, TM7SF2, TMC4, TMC5, TMC6, TMEM102, TMEM125, TMEM132A, TMEM139, TMEM160, TMEM171, TMEM184A, TMEM270, TMEM45B, TMEM52, TMPRSS13, TMPRSS2, TMPRSS3, TMPRSS4, TMSB10, TMT1B, TNFRSF12A, TNFRSF18, TNFSF12-TNFSF13, TNNC1, TNNI3, TNNT1, TONSL, TOP2A, TP73, TPI1, TPRN, TPX2, TRAF4, TRAIP, TREM1, TRIB3, TRIM15, TRIP13, TROAP, TRPM2, TSACC, TSPAN1, TSPAN33, TSTD1, TTC39A, TTK, TUBA1C, TUBB3, TXNDC17, TYMP, TYMS, UBD, UBE2C, UBE2S, UBE2T, UCP2, UHRF1, ULBP1, UPK1B, UQCC3, UQCRQ, USH1C, VAMP8, VAV3, VAX2, VGLL1, VIL1, VTCN1, WDR62, WFDC2, WNT7A, WNT7B, WWC1, XDH, XRCC2, YBX2, ZBED2, ZDHHC12, ZIC1, ZIC2, ZNF296, ZNF593, ZNF695, ZWINT, ZYG11A

Column: mmc13.xlsx-G1_Positive-Names_of_the_transcripts_with_Gi1_0_02
Caption: Table S13
Genes (343): ABCA6, ABCA8, ABCA9, ABCB1, ABCC9, ABCG2, ABI3BP, ACKR1, ACTA2, ACTG2, ADAM33, ADAMTS19, ADAMTSL1, ADAMTSL3, ADCY2, ADGRA2, ADGRB3, ADGRD1, ADH1B, ADRA1D, AGTR1, AKT3, ALDH1A2, ANGPTL1, ANKRD29, ANTXR2, AOC3, AOX1, APOD, ARHGAP20, ARHGAP6, ASPN, ASTN1, ATP1A2, ATP1B2, ATRNL1, AVPR1A, BCHE, BMPER, BNC2, C1QTNF7, C3orf70, C7, CACNA1C, CACNA1G, CACNA1H, CACNA2D1, CACNB2, CADM3, CAMK2A, CASQ2, CAVIN2, CBLN4, CCBE1, CCDC181, CCDC85A, CCL14, CCL21, CCN5, CDH13, CDO1, CHRDL1, CHRDL2, CLEC3B, CLMP, CNN1, CNNM1, CNTN1, CNTN4, COL4A6, COL6A6, COLEC12, CORO2B, CPA3, CPED1, CRHBP, CSDC2, CXCL12, CYP1B1, CYTL1, DACT3, DCN, DDR2, DES, DGKB, DIO3, DIRAS1, DMD, DMRTC1B, DPP6, DPT, ECM2, EDIL3, EDNRA, EFEMP1, EMCN, EPHA3, F10, FAM13C, FAM180A, FAT4, FBXL7, FGF2, FGF7, FHL1, FHL5, FILIP1L, FLNC, FLRT2, FMN2, FMO2, FOXL2, FOXL2NB, FREM1, FRMD6, FXYD1, GALNT17, GAS1, GDF10, GEM, GFRA1, GHR, GLI2, GNAO1, GPIHBP1, GPM6A, GPR22, GPRASP1, GREM2, GRIA3, GRID1, GRIN2A, GSTM5, HAND2, HLF, HSPB6, HSPB7, HTR2B, IGFN1, IL33, IL6ST, IQSEC3, IRAG1, ITGA8, ITM2A, JAM2, JPH2, JPH4, KCNB1, KCNE4, KCNMA1, KCNMB1, KCTD8, KIAA1210, KIF26A, KLHL4, KNDC1, LAMA2, LDB2, LEFTY2, LEPR, LIFR, LINGO2, LMOD1, LONRF2, LRCH2, LRFN5, LRRK2, LRRN4CL, LSAMP, LTBP4, MAGEL2, MAMDC2, MAOB, MAPK10, MASP1, MEDAG, MEIS3, MEOX2, MFAP4, MICU3, MMRN1, MRGPRF, MS4A2, MSRB3, MYH11, MYLK, MYOCD, NAALAD2, NAP1L3, NBEA, NCAM1, NDN, NDNF, NECAB1, NEFM, NEGR1, NEXN, NOVA1, NPY1R, NR2F1, NRK, NTRK3, NUDT10, NUDT11, NXPH3, OGN, OLFM1, OLFML1, OMD, OPCML, OSR1, OSR2, PABPC5, PALM2AKAP2, PAPPA, PCDH10, PCDHB5, PCDHGA2, PCDHGA5, PCDHGA6, PCDHGA9, PCDHGB5, PCDHGB6, PCDHGB7, PDE2A, PDE8B, PDGFRA, PDLIM3, PDZRN4, PEAR1, PEG3, PGAP4, PGM5, PGR, PHF21B, PHYHIP, PI15, PI16, PIANP, PID1, PKNOX2, PLAC9, PLCL1, PLCXD3, PLN, PLSCR4, PLXNC1, PODN, PPP1R12B, PPP1R3C, PRDM8, PRELP, PRKG1, PRND, PRSS35, PRUNE2, PTCHD1, PTGER3, PTGFR, PTGIS, PTPRD, PURG, PWWP3B, RADX, RASSF8, RBFOX3, RBM24, RELN, RERG, RERGL, RGN, RGS22, RIC3, RORB, RPRM, RSPO1, RSPO3, RUNX1T1, RYR3, SCN2B, SCN4B, SCN7A, SELP, SFRP1, SFRP4, SGCA, SHISAL1, SLC1A7, SLC22A3, SLC24A3, SLC2A4, SLC35F1, SLC7A3, SNAP25, SNCA, SNCAIP, SORBS1, SPARCL1, SRL, SRPX, SSTR1, SVEP1, SYNE1, SYNPO2, TAGLN, TBX3, TCEAL2, TCEAL7, TCF21, TEK, TEX15, TIMP3, TIPE3, TLL1, TMEM132C, TMEM200A, TMEM200B, TNXB, TRH, TRPC1, TRPC4, TSHZ3, TSPAN2, TSPYL5, TUB, TWIST2, VGLL3, VIPR2, VSTM4, WFIKKN2, WSCD2, WT1, ZBTB16, ZCCHC12, ZDBF2, ZDHHC15, ZEB1, ZFPM2, ZNF208, ZNF229, ZNF521, ZNF835

Column: mmc13.xlsx-G2_Negative-Names_of_the_transcripts_with_Gi2_-0_01
Caption: Table S13
Genes (1101): AARD, ABCA4, ABO, ABTB2, ACAP2, ACER2, ACOXL, ACSS3, ACTL6A, ACTL8, ADAM10, ADAM17, ADAM21, ADAM22, ADAM23, ADAM9, ADAMTS12, ADAMTS15, ADCY5, ADD2, ADGRF1, ADGRL2, ADNP, ADRA1B, AFF2, AIRIM, AKAP10, AKAP12, AKIRIN1, ALDH1L2, ALK, ALPK2, ALX3, ANAPC1, ANKLE1, ANKRD34B, ANKRD36B, ANLN, ANOS1, APCDD1L, APOBEC3B, APOOL, AREG, ARFGEF2, ARHGAP11A, ARHGAP11B, ARHGAP28, ARHGAP29, ARK2C, ARL10, ARL5B, ARL6IP6, ARMC1, ARMH4, ASAH2B, ASAP1, ASH1L, ASPM, ASXL2, ATAD2, ATAD5, ATE1, ATF2, ATP10B, ATP11A, ATP11B, ATP13A3, AUNIP, AURKA, AVL9, B3GNT3, B4GALT5, BAG4, BANK1, BARD1, BARX1, BCOR, BICC1, BICD1, BIRC6, BLM, BLZF1, BMAL2, BMP3, BMP8B, BOD1L1, BPTF, BRCA2, BRIP1, BROX, BRPF3, BRWD3, BTBD8, BTC, BUB1, BUB1B, C1QL1, C2CD4A, CA2, CACNA2D2, CALB1, CALCA, CALCB, CALHM3, CAMKV, CARMIL1, CARNMT1, CASP8AP2, CASTOR2, CATSPERT, CAVIN4, CBARP, CBL, CBS, CCDC138, CCDC163, CCDC186, CCN4, CCNA2, CCNE1, CCNE2, CCNI, CCNT1, CCNYL1, CCSAP, CDC45, CDC6, CDC7, CDCA2, CDCA8, CDH3, CDH6, CDK5R1, CDK8, CDKL5, CDKN2B, CDKN3, CDON, CELF4, CENPA, CENPE, CENPF, CENPI, CENPK, CENPO, CEP152, CEP170, CEP192, CEP55, CEP76, CEP85, CEP85L, CEP97, CERS6, CFAP20DC, CHAC2, CHAMP1, CHL1, CHM, CHRM3, CHRNA7, CILP2, CIP2A, CKAP2, CKAP2L, CKAP5, CLCN2, CLCN4, CLDN1, CLDN16, CLDN6, CLINT1, CLOCK, CLSPN, CNNM4, CNOT9, CNTN1, COL10A1, COL24A1, COL25A1, COL4A3, COL4A4, COL8A1, COL9A1, COL9A3, CPA4, CPS1, CR2, CRABP1, CRACD, CREBRF, CSNK2A3, CSPG5, CTCFL, CTHRC1, CXADR, CXCL6, CXXC5, CYP24A1, CYP26B1, CYRIB, DAAM1, DAAM2, DCAF12L1, DCK, DCUN1D1, DDC, DDI2, DDIAS, DDR2, DDX21, DDX60, DEK, DENND2C, DEPDC1, DEPDC1B, DHFR, DHX33, DHX36, DIAPH3, DIRAS2, DIRAS3, DKK1, DLGAP5, DLX1, DLX3, DLX6, DMBX1, DMRT1, DMRT3, DNA2, DNAJC6, DNMT3B, DOC2B, DOCK7, DPP8, DPY19L3, DRAXIN, DSC2, DSC3, DSG2, DSP, DTL, DTNA, DUSP9, DYNLL2, DYRK2, E2F3, E2F5, E2F8, EAF1, ECT2, EDIL3, EFCAB13, EGFL6, EGFR, EIF2AK2, EIF3C, ELF1, ELFN2, ELK3, ELOVL2, ELOVL3, ELOVL7, EMP1, ENTPD5, EP300, EPB41L5, EPC1, EPHA2, EPHA4, EPHA8, EPHB1, EPHX4, EPPK1, EPYC, ERCC6L, ERCC6L2, EREG, ERN1, ERO1A, ESCO2, ESF1, ESM1, ESPL1, ESYT3, ETV3, EXO1, EXOC6B, EYA3, EYA4, F2RL1, FABP5, FAM111B, FAM161B, FAM167A, FAM168A, FAM171A2, FAM217B, FANCB, FANCD2, FAR2, FASN, FAT2, FBLN2, FBN2, FBN3, FBXO5, FGF12, FGF18, FGF9, FIGN, FIRRM, FLG, FLRT3, FMN1, FN1, FNIP2, FOXM1, FOXN1, FREM2, FRMD5, FRMPD1, FRRS1, FUBP1, FZD5, FZD7, GABRG3, GAL3ST2, GAL3ST3, GALNT14, GALNT3, GAN, GAS2L3, GATC, GCNT4, GDA, GDF6, GDPD1, GINS1, GINS4, GJB6, GLDC, GLS, GLUD2, GMCL1, GMCL2, GNA11, GOLGA4, GOLIM4, GPATCH11, GPC2, GPHRB, GPLD1, GPR156, GPR157, GPR158, GPR173, GPR176, GPR19, GPR27, GPR37, GPR75, GPRC5A, GPRIN2, GPSM2, GRAMD1B, GRHL3, GRIP2, GSTCD, GTF2A1, GTF2H2, GTF2H3, GTF2I, GTF3C4, GTSE1, HACD2, HAL, HAPLN1, HAS3, HASPIN, HAUS6, HCAR1, HDX, HEATR1, HELB, HELLS, HELZ2, HERC3, HIF3A, HIP1, HIPK3, HIVEP1, HJURP, HLTF, HMCN1, HMGA2, HMGXB4, HMMR, HOMER1, HOXA1, HOXA4, HOXA5, HOXA6, HOXA7, HOXB9, HOXD1, HPS3, HPSE, HRNR, HSPA4L, HTR3A, HUNK, IDE, IFIT1, IGF2BP1, IGF2BP2, IGF2BP3, IGF2R, IGSF1, IGSF3, IKZF3, IL12RB2, IL1RAP, IL24, IL6ST, INA, INCENP, INHBA, INTS2, IPMK, IQGAP3, IRAK2, ISG20L2, ITGA2, ITGAV, ITGB3, ITGB6, ITGB8, ITM2C, ITPR3, ITPRIPL1, JADE3, JMJD1C, JPH1, KANK4, KBTBD4, KBTBD7, KCNG3, KCNJ12, KCNK2, KCNK9, KCNQ3, KCNQ4, KCNS1, KCNT1, KCTD20, KDM6A, KIAA1549L, KIAA1958, KIDINS220, KIF11, KIF13A, KIF14, KIF15, KIF18A, KIF18B, KIF1A, KIF20A, KIF20B, KIF23, KIF26B, KIF2C, KIF3C, KIF4A, KIF4B, KIF5A, KIF5C, KIFC1, KIRREL1, KIT, KLF13, KLF7, KLF8, KLHDC10, KLHL11, KLHL23, KLHL8, KLRG2, KMT2E, KNL1, KPNA2, KRT15, KRT5, KRT6A, KRT6B, KRT6C, L1CAM, L2HGDH, LAMC1, LAMP3, LATS1, LCOR, LDLRAD3, LEMD1, LEPROT, LGR4, LGR5, LGR6, LIMCH1, LIN28B, LIN52, LIN9, LIPG, LIPH, LIX1, LMBRD2, LMNB1, LMO1, LMO3, LMO7, LMTK2, LNPEP, LRATD2, LRCH3, LRIG3, LRP12, LRP4, LRP8, LRRC14B, LRRC3, LRRC40, LRRC58, LRRN1, LRRN2, LRRN4, LRRTM1, LYPD3, LYPD6, MAB21L3, MACF1, MAD2L1, MAL, MAML2, MAN2A1, MANEA, MAP1LC3C, MAP2, MAP3K13, MAP3K15, MAP3K2, MAP7D2, MAPK4, MAPK8, MARS2, MASTL, MBIP, MBNL3, MBOAT2, MCM10, MCM2, MCM4, MCM8, MCTP1, MCTS2, MDN1, MED12L, MEIOC, MELK, MELTF, METTL14, MEX3A, MEX3C, MFHAS1, MGAT5, MIB1, MICAL2, MIDEAS, MIGA1, MINDY2, MIS18BP1, MKI67, MKRN3, MLLT11, MMP1, MMP10, MMP3, MMS22L, MOB1A, MOSPD2, MPHOSPH9, MPZL3, MSH2, MTBP, MTFR2, MUC15, MYBL2, MYC, MYO18A, MYO1B, MYO3B, MYO9A, MYSM1, MYT1, N4BP2, NBEAL1, NBPF10, NBPF14, NBPF15, NBPF9, NCAPD3, NCAPG, NCAPG2, NCAPH, NCCRP1, NCK1, NCKAP1, NCOA2, NCOA7, NDC1, NDC80, NECTIN3, NEIL3, NEK2, NEMP1, NEU3, NFATC2, NFE2L3, NFIC, NHLRC2, NIPAL1, NKX2-8, NLN, NLRP7, NMU, NOL4, NOMO2, NOS1AP, NR2C2, NR6A1, NRCAM, NTNG1, NUF2, NUP153, NUP155, NUSAP1, NXPH4, OAS3, OCA2, OCLN, OIP5, OLFM2, OPRK1, OR2A7, ORC1, OSMR, OTX1, OVOL1, PABPC3, PACSIN2, PADI3, PAFAH1B2, PALM2AKAP2, PANK3, PAQR3, PARD3B, PARPBP, PBK, PCDH9, PCDHA11, PCDHA12, PCDHA2, PCDHA4, PCDHA5, PCDHA6, PCDHAC1, PCDHAC2, PCDHB11, PCDHB3, PCDHB8, PCDHGA1, PCDHGA10, PCDHGA2, PCDHGA4, PCDHGA6, PCDHGA7, PCDHGA9, PCDHGB1, PCDHGB2, PCDHGB4, PCDHGB5, PCDHGB6, PCDHGB7, PCDHGC4, PCOLCE2, PCP4L1, PCSK1, PDE3A, PDP2, PDPR, PDZD2, PDZD8, PEG10, PGAM4, PHACTR1, PHF6, PIK3CA, PIKFYVE, PIMREG, PIP5K1A, PKIA, PKP1, PLA2G4F, PLAAT1, PLAG1, PLAGL1, PLAGL2, PLEKHA7, PLEKHD1, PLEKHG4, PLEKHM3, PLK1, PLS1, PLSCR1, PLXNA4, PLXNC1, PNOC, POF1B, POFUT4, POLQ, POLR1B, POMK, POPDC1, POU2F3, PPAT, PPL, PPP1R2B, PPP2R5E, PPP4R2, PPTC7, PRC1, PRICKLE4, PRIM1, PRKAR2A, PRKDC, PRKG2, PRPH, PRR11, PSAT1, PSD3, PTPN13, PTPRG, PTX3, PXDN, PXDNL, PXK, PYGO1, RAB11FIP2, RAB27B, RAB3B, RACGAP1, RAD21, RAD51AP1, RAD54L2, RAET1L, RAG1, RALBP1, RALGAPA2, RAPGEF5, RAPGEF6, RASA1, RASA2, RASEF, RASGEF1A, RASSF10, RASSF3, RASSF8, RBBP4, RBBP5, RBL1, RCAN3, REL, REST, REV3L, RFC3, RGP1, RGPD3, RGPD5, RHCG, RHOBTB3, RIF1, RIMOC1, RLF, RNF168, RNF169, RNF182, RNF217, ROCK1, ROCK2, RP2, RRAGC, RREB1, RRM2, RSPO4, RSPRY1, RSRC1, RTKN2, RTN4RL2, RUMY1, RUMY2, RUMY4, RXFP1, SACK1B, SACK1D, SACK1G, SALL2, SALL4, SAMD4B, SAMD8, SAMD9, SASS6, SATL1, SBNO1, SCAND3, SCEL, SCN4A, SCN8A, SCRN1, SCUBE3, SCYL2, SDE2, SDR16C5, SEC14L4, SEC23IP, SERINC5, SERPINB5, SERTAD4, SFRP2, SGCE, SGO1, SGO2, SGPP2, SH2D5, SHOX2, SHPRH, SINHCAF, SKAP2, SKIC3, SKIL, SKP2, SLC16A10, SLC16A4, SLC16A6, SLC25A24, SLC25A40, SLC28A3, SLC2A1, SLC30A4, SLC30A6, SLC35F5, SLC38A1, SLC38A3, SLC38A7, SLC39A10, SLC44A5, SLC4A7, SLC67A2, SLC6A15, SLC7A6OS, SLC9A2, SLC9A4, SLC9A7, SLCO4C1, SLIT2, SLITRK2, SLX4IP, SMC1B, SMC2, SMC3, SMC4, SMC6, SNURF, SNX12, SNX29, SOCS7, SOSTDC1, SOWAHB, SOWAHC, SOX11, SP3, SP4, SP8, SPAG5, SPATA13, SPC24, SPC25, SPDL1, SPOCK3, SPON1, SPRED2, SPRY4, SPSB4, SRFBP1, SRMS, SSTR1, ST8SIA2, STAG1, STARD4, STAT1, STEEP1, STIL, STOX2, STRN, STT3B, STUM, SUGCT, SULT1C4, SUSD4, SYDE2, SYNJ2, SYT13, SYT14, TADA2A, TAF1, TAF13, TAF1A, TAF1B, TAF1L, TAF2, TAF4B, TAOK1, TBX4, TCAF1, TDRD5, TDRKH, TENM1, TET3, TEX15, TFRC, TGFA, TGFBRAP1, TGS1, THSD7A, TIMELESS, TM9SF2, TMED7-TICAM2, TMEFF1, TMEM108, TMEM169, TMEM171, TMEM185B, TMEM38A, TMEM38B, TMEM63C, TMEM65, TMEM72, TMPRSS4, TMSB15A, TNFAIP6, TNFRSF10A, TNFRSF11B, TNNT1, TNPO3, TOP1, TOP2A, TOPBP1, TOR1AIP2, TP53BP2, TP63, TPX2, TREML2, TRHDE, TRIM56, TRIM9, TRIO, TRIP13, TRMT11, TRPV3, TRUB1, TSC22D2, TSLIG3B, TSPAN12, TTC17, TTC22, TTC39B, TTF2, TTK, TUT4, TXLNG, TYMS, UBXN7, UCHL1, UCHL5, UGCG, UGT3A2, UGT8, UHMK1, ULBP1, ULBP2, ULBP3, UNC13A, UPK1A, URB2, USH1G, USP1, USP12, USP44, USP49, USP51, VASH2, VEGFA, VGF, VGLL1, VHL, VWDE, WASF1, WASHC5, WDHD1, WDR17, WDR3, WDR31, WLS, WNK1, WNK3, WNT10A, WNT7A, WNT9A, WWTR1, XDH, XKR4, XKR9, XPOT, XRCC2, XRN2, YBX2, YEATS4, YY2, ZBTB10, ZBTB26, ZBTB37, ZBTB39, ZBTB8B, ZC3HAV1L, ZDBF2, ZDHHC20, ZDHHC21, ZFHX4, ZFP92, ZKSCAN8, ZNF121, ZNF124, ZNF136, ZNF217, ZNF28, ZNF280A, ZNF280B, ZNF280C, ZNF281, ZNF284, ZNF347, ZNF354C, ZNF367, ZNF420, ZNF426, ZNF430, ZNF432, ZNF462, ZNF519, ZNF551, ZNF567, ZNF608, ZNF619, ZNF623, ZNF625, ZNF641, ZNF660, ZNF667, ZNF670, ZNF678, ZNF687, ZNF689, ZNF695, ZNF699, ZNF710, ZNF717, ZNF718, ZNF772, ZNF776, ZNF791, ZNF81, ZNF813, ZNF827, ZNF829, ZNF860, ZNF93, ZNF98, ZRANB3, ZSCAN12, ZSCAN23, ZWINT, ZYG11A

Column: mmc13.xlsx-G2_Positive-Names_of_the_transcripts_with_Gi2_0_02
Caption: Table S13
Genes (220): ACKR1, ACY3, ADAMTS8, ADH1B, ADH6, ADIRF, AGBL2, AGR3, AKAP14, APOD, ARMH1, BAIAP3, C11orf16, C16orf89, C22orf15, C4BPB, C6orf118, C7orf57, CABCOCO1, CAPS, CAPSL, CATIP, CBR3, CCDC17, CCDC170, CCDC33, CCDC78, CCL14, CCL19, CCL21, CD164L2, CD3D, CDC20B, CDHR3, CDHR4, CEACAM21, CFAP100, CFAP107, CFAP126, CFAP144, CFAP161, CFAP276, CFAP43, CFAP45, CFAP52, CFAP65, CFAP73, CFAP74, CFAP77, CFAP90, CFD, CHGA, CIBAR2, CIMAP1B, CIMAP3, CIMIP1, CIMIP2B, CLDN5, CLEC3B, CLVS1, CLXN, COX7A1, CSF3, CST1, CXCL14, CXCL17, CYP21A2, DLEC1, DNAAF1, DNAH12, DNAH9, DNAI1, DNAI3, DNAJB13, DNALI1, DPEP1, DPT, DRC1, DRC2, DRC3, DRC5, DRC7, DTHD1, DYNLRB2, DYNLT4, EDN3, ELAPOR1, ENKUR, EPPIN, ERICH3, F10, FAM216B, FAM81B, FOXA2, FOXJ1, FOXS1, FXYD1, GADD45G, GAMT, GAS2L2, GNLY, GRIA2, GSTM5, HAMP, HOATZ, HP, HPGD, HSD17B3, IHH, ITIH2, JAML, KIF19, KLK11, KLK4, KLRB1, KNDC1, LDLRAD1, LDLRAD2, LIMS3, LRRC10B, LRRC23, LRRC26, LRRC36, LRRC46, LRRC71, LST1, LTB, MAP3K19, METRN, MLPH, MORN5, MS4A8, MUC12, MUC5B, MUSTN1, NFASC, NHLRC4, NPAS3, NPFF, ODAD1, ODAD3, ODAD4, OGN, OLFM4, ORM1, OVGP1, PACRG, PCP2, PGR, PIGR, PKHD1L1, PLAC9, PLEKHG7, PLEKHS1, PLPPR3, PRR29, PTGDS, PTPRCAP, PYY, PZP, RAMP1, REEP6, RGS22, RIIAD1, ROPN1L, RRAD, RSPH1, RSPH4A, RSPH9, SAXO4, SCGB1A1, SCGB1D2, SCGB2A1, SCGB2A2, SCGB3A1, SERPINA3, SERPINA4, SERPINA6, SFRP4, SLC25A35, SLC43A1, SLC47A1, SNTN, SPAG8, SPATA18, SPDEF, SPEF1, SPMIP6, SRARP, STOML3, SYNC, TEKT1, TEKT2, TEKT3, TEKT4, TFF3, TMEM101, TMEM190, TMEM200B, TNFSF12-TNFSF13, TNXB, TOGARAM2, TPPP3, TRH, TRIM55, TSNAXIP1, TSPAN8, TTC29, TTLL10, TUBA3D, TUBA3E, TUBA4B, VWA3A, VWA3B, VWA5B2, WDR38, WDR49, ZBBX, ZG16B, ZMYND10
